Paper: PMC10315675
Gene lists read by software from the paper's tables and supplementary files (Rummagene). Names were converted to human gene symbols, whatever the organism studied; row order is not kept.

Column: Table_2.xlsx-Sheet1-Expression_of_66_cancer-nerve_crosstalk_associated_genes_in_SKCM_and_normal_skin_tissues; Table_3.xlsx-Sheet1-Characteristics
Caption: SKCM tissues in the TCGA database and normal skin tissues in the GTEx ( **Supplementary Table 2**)  Expression of 66 cancer-nerve crosstalk associated genes in SKCM and normal skin tissues  Click here for additional data file
Genes (66): NTRK1 EPHB1 GRIN1 CSF1 NTN1 CHRNA5 SEMA4F NTF4 CHRM4 GRIN3B BDNF CHRNB4 CHRM1 NTRK2 ADRB3 NLGN1 CHRM3 CHRNA1 GFRA2 GRIN2D CX3CL1 NTRK3 NEFL GFRA1 MAP2 GRIN2C CSF1R CHRM2 CHRND L1CAM HGF CCR2 ADRB1 CHRNG CHRNA9 GRIN2B CHRNA6 CHRNA7 TH NGF SLIT2 CHRNA3 CXCL12 CCL2 GDNF CHRNE CHRNA4 CHRNA10 GRM1 NRTN CHRNA2 NTF3 CSF3 SLC18A3 CHRNB2 NCAM1 GRIN3A NGFR NOS1 GRIN2A CHRNB1 TACR1 ADRB2 GFRA3 ARTN DRD2

Column: Table_1.xlsx-Sheet1-66_cancer-nerve_crosstalk_associated_genes_from_previous_references
Caption: crosstalk-associated genes were identified from previous references (20–22), and these genes are displayed in **Supplementary Table 1**  Cancer-nerve crosstalk associated genes identified from previous reference  Click here for additional data file
Genes (65): CHRNA4 NTF3 TH NTRK3 CHRNA9 NRTN CHRNA2 ADRB3 CHRNA6 DRD2 TACR1 NGFR GRM1 ARTN ADRB1 GFRA2 SLIT2 GRIN2B HGF NEFL CHRND GRIN2D EPHB1 GRIN2C GRIN1 GFRA3 CHRM3 CSF1R L1CAM CCL2 ADRB2 CHRNA1 BDNF CSF3 CHRNB4 GFRA1 NGF CHRNA5 CHRNB2 CSF1 NTRK2 CCR2 NTF4 CHRNA10 CHRM1 CHRNA3 NTN1 NCAM1 GRIN3A CHRNB1 CHRNA7 CX3CL1 SLC18A3 GDNF NTRK1 CHRNG MAP2 NLGN1 CXCL12 CHRM2 GRIN2A CHRNE CHRM4 NOS1 GRIN3B
